Paper: PMC12652900
Gene lists read by software from the paper's tables and supplementary files (Rummagene). Names were converted to human gene symbols, whatever the organism studied; row order is not kept.

Column: ijms-26-10912.nxml-Table_1-Gene
Genes (12): ATP7B, BTD, CFTR, CYP21A2, GALT, GJB2, HFE, PAH, SERPINA1, SMN1, USH2A, WNT10A

Column: ijms-26-10912.nxml-Table_2-Gene
Genes (8): BTD, CFTR, CYP21A2, GALT, GJB2, HBA1, HFE, SMN1

Column: ijms-26-10912.nxml-Table_4-Gene_Frequencyin_Western_Romania
Genes (40): ALDOB, ARSA, BBS1, BTD, CAPN3, CFTR, COL7A1, CPT2, CRB1, CYP11B2, CYP21A2, DHCR7, EVC, EYS, G6PD, GAA, GALC, GALT, GBA1, GBE1, GJB2, HBA1, HEXA, LAMA2, LDLR, LIPA, MEFV, NEB, NPC1, NR2E3, PAH, SERPINA1, SLC12A3, SLC22A5, SLC26A2, SMN1, TPP1, USH2A, VPS13B, WNT10A
